Paper: PMC2588574
Gene lists read by software from the paper's tables and supplementary files (Rummagene). Names were converted to human gene symbols, whatever the organism studied; row order is not kept.

Column: 1744-8069-4-51.nxml--Gene
Caption: The primer pairs used to amplify the genes of interest (GOIs) (TRPV**1**)  Details of primers and amplicons for the 4 HKGs and the 4 GOIs analysed in this studyAct-B*GAPDH*HPRT1hCyPBTRPV1TRPV2TRPV3TRPV4
Genes (5): HPRT1, TRPV1, TRPV2, TRPV3, TRPV4
